Paper: PMC11437295
Source: Rummagene, which extracts columns of genes from supplementary tables. Genes are given as human symbols even where the study used another organism, and not in the table's order.

Column: mmc2.xlsx-correlations-Genes
Genes (73): BRD4, REST, XRN2, EP300, MYC, TRAF7, GTF2B, GATA3, HBP1, ZNF766, RNF2, RELA, HDAC1, GATA1, HOXA4, AFF4, EPC1, MLLT1, ZBTB48, FOXM1, ARHGAP11A, HNF4G, ZNF433, BCOR, ATF2, SUMO2, TCF7L1, SUPT5H, HDAC2, CEBPA, HCFC1R1, PAF1, CDK8, E2F8, OGT, IRF1, ELF3, DLX1, CEBPB, TFDP1, RUNX1, YY1, TAF1, FOXA1, E2F4, SPI1, SIX2, CREB3L4, CDK9, H2AZ1, PML, KDM2B, ELF1, ETS1, TGIF2, CEBPG, HCFC1, MED12, HOXA6, SNAI2, TRIM28, POLR2A, MAF, RFX1, KDM4C, JUN, CENPT, ZBTB33, TRIM22, SIX5, ZNF335, SIN3A, MBD2
